Paper: PMC12469914
Gene lists read by software from the paper's tables and supplementary files (Rummagene). Names were converted to human gene symbols, whatever the organism studied; row order is not kept.

Column: ijms-26-08922.nxml-Table_3-Downregulation_in_N
Genes (20): CIAO3, ANTKMT, MCRIP2, EXOC4, AXIN1, ANO5, OTUD1, SOX8, GPLD1, CCDC154, ABCA3, MYL6B, HBG2, CTSE, CCNF, MYBL2, ASPRV1, TIPE2, CAPN15, HLA-DRB5

Column: ijms-26-08922.nxml-Table_5-Symbol
Genes (5): OTUD1, TIPE2, IL22, IL10, IL26
